Paper: PMC11351232
Gene lists read by software from the paper's tables and supplementary files (Rummagene). Names were converted to human gene symbols, whatever the organism studied; row order is not kept.

Column: antioxidants-13-00916.nxml-Table_1-Sauvignon_Blanc; antioxidants-13-00916.nxml-Table_4-Sample
Genes (13): RPS15, RPS16, RPS17, RPS18, RPS19, RPS20, RPS21, RPS23, RPS24, RPS25, RPS26, RPS27, RPS28

Column: antioxidants-13-00916.nxml-Table_5-Source; antioxidants-13-00916.nxml-Table_6-Source
Genes (8): C12orf57, C2, C3, C4A, C5, C6, C7, C9
